Paper: PMC11645149 (part 2 of 4)
Gene lists read by software from the paper's tables and supplementary files (Rummagene). Names were converted to human gene symbols, whatever the organism studied; row order is not kept.

Column: jci-134-170953-s119.xlsx-MCF7_HS5DEG__Up_in_MCF7-Figure_S1_Genes_in_venn_diagram
Genes (1098): ABAT, ABCA12, ABCA3, ABCC3, ABCC8, ABLIM2, ACBD7, ACCS, ACOT4, ACP6, ACTRT3, ACVR2B, ADAM22, ADAMTS19, ADAMTS9, ADAMTSL3, ADCY1, ADCY6, ADGRG6, ADGRL1, ADHFE1, ADIRF, ADPRHL1, ADRB1, AFAP1L2, AGAP2, AGMAT, AGR2, AGR3, AIF1L, AK7, AK9, AKAP1, AKAP5, AKR1C2, ALDH3B2, ALDH5A1, AMIGO2, AMMECR1, AMZ1, ANGPTL8, ANK3, ANKEF1, ANKRD23, ANKRD34B, ANKRD46, ANO7, ANXA3, ANXA9, AP1M1, AP1M2, APPBP2, APRT, AQP3, AR, AREG, ARFGEF3, ARHGAP36, ARHGAP8, ARHGEF26, ARHGEF35, ARHGEF5, ARL11, ARL6IP1, ARRDC1, ARSD, ASB9, ASCL1, ASCL2, ASMTL, ASRGL1, ATAD2B, ATAD3C, ATF7IP2, ATOSA, ATP1B1, ATP2A3, ATP2C2, ATP5MC1, ATP5MF, ATP8A1, ATPAF1, ATXN1, ATXN7L3B, B3GALNT1, B3GALT4, BAMBI, BATF, BCAS1, BCAS2, BCAS3, BCL11B, BCO1, BDH1, BEND7, BEX5, BICDL1, BICDL2, BLVRB, BMP4, BMP5, BMP7, BMP8B, BNIPL, BOLA1, BOLA2-SMG1P6, BRCA2, BRI3BP, BRIP1, BSPRY, BTG2, C11orf52, C12orf60, C17orf58, C19orf33, C1QTNF6, C1orf210, C1orf226, C21orf58, C2orf15, C2orf68, C3orf70, C5AR2, C6orf141, CA11, CA2, CA8, CABCOCO1, CACNA1H, CACNG4, CALB1, CALCR, CALML5, CAMK2B, CAP2, CAPN13, CAPN8, CAPN9, CASZ1, CBFA2T3, CBX2, CCDC125, CCDC170, CCDC83, CCL28, CCN5, CCSER1, CD24, CD9, CDC14A, CDC42BPG, CDC42SE1, CDC50B, CDH1, CDH3, CDS1, CDSN, CEACAM5, CEACAM6, CELSR1, CELSR2, CEP15, CFAP44, CFAP54, CFAP92, CFD, CGN, CHD7, CHDH, CHLSN, CHMP4C, CHURC1-FNTB, CILK1, CKMT1A, CLDN3, CLDN4, CLDN7, CLIC3, CLSTN2, CLU, CMC2, CMIP, CMTM8, CMYA5, CNFN, COBL, COL21A1, CORO1A, CORO2A, COX16, COX17, COX6C, CPE, CRACDL, CREB3L4, CREG2, CRIP2, CSDE1, CTNND2, CUX1, CXCL12, CXCR4, CXXC5, CYB561, CYP1B1, CYP4F11, DAG1, DALRD3, DBNDD1, DCAF11, DCAF5, DCDC2, DCLK1, DCPH1, DDR1, DDX43, DEGS2, DEPTOR, DHRS1, DHTKD1, DIP2C, DIRAS2, DLEC1, DLG3, DLX3, DMAC1, DNAJA4, DNAJC12, DNAJC22, DNAJC4, DNMT3A, DNPH1, DOK7, DPM3, DRC12, DRC4, DSCAM, DSP, DYNLL2, DYNLT2B, EBAG9, ECH1, ECHDC2, EDA2R, EEF1A2, EEF1AKMT1, EEIG1, EEIG2, EFEMP1, EFHD1, EFNA1, EFNB2, EFR3B, EGLN3, EGR3, EIF4E3, ELAPOR1, ELAPOR2, ELF1, ELF3, ELOVL2, ELP2, EMC10, EMP2, ENPEP, ENPP4, ENPP5, ENTPD2, ENTPD8, ENTREP1, EPB41L4A, EPB41L4B, EPB41L5, EPCAM, EPHA1, EPN3, EPPK1, EPS8L1, ERBB3, ERBB4, ERI2, ERMP1, ESPN, ESR1, ESRP1, ESRP2, ESRRG, EVL, EVPL, EXOC6, EXPH5, F11R, FA2H, FAAH, FAAH2, FAM107B, FAM110C, FAM120AOS, FAM120C, FAM174B, FAM222A, FAXDC2, FBP1, FBXL22, FCGR1A, FCHO1, FGF13, FGFR3, FHDC1, FIBCD1, FIGN, FIMP1, FKBP4, FLNB, FLVCR2, FMN1, FMO5, FNDC10, FOS, FOXA1, FREM2, FRK, FRMD4B, FUNDC2, FUT8, FUT9, FXYD3, FZD3, GALNT3, GALNT4, GALNT5, GASK1B, GATA2, GATA3, GCA, GCHFR, GDPD3, GFAP, GFRA1, GINS2, GLA, GLCCI1, GLDN, GLRA3, GLUD2, GNA14, GNGT1, GOLGA6L10, GOLGA6L9, GP2, GPC4, GPD1L, GPER1, GPR160, GPR27, GPR37, GPRC5A, GPRC5C, GREB1, GRHL1, GRHL2, GRIK2, GRIP1, GRM4, GRTP1, GSE1, GSN, GSTA1, GSTO2, GSTZ1, GUSB, GYG2, H1-3, H2AC11, H2AC13, H2AC18, H2AC6, H2AJ, H2BC21, H2BC5, H2BC8, H2BC9, H3-3A, H3-5, H3C10, H3C6, H3C8, H4C15, H4C3, H4C9, HACD2, HCAR1, HDAC11, HDIP1, HEATR6, HECW1, HENMT1, HES1, HES2, HES6, HEY2, HID1, HIGD1A, HIPK1, HLF, HMCN1, HMGCLL1, HMGN1, HOMEZ, HOOK1, HOOK2, HOXC11, HPGD, HR, HS3ST5, HS6ST3, HSBP1, HSH2D, HSPA1A, HSPA1B, HSPA2, HSPB1, ICA1, ID1, ID2, ID3, ID4, IDH2, IER5L, IFITM10, IGDCC3, IGF1R, IGFBP4, IGFBP5, IGSF1, IGSF3, IL17RB, ILDR1, INHBB, IQANK1, IRAK1BP1, IRF6, IRS1, IRX2, IRX5, ISOC1, ITGB4, ITM2B, JAG2, JARID2, JPT1, JUP, KALRN, KAZALD1, KCNK6, KIAA0040, KIAA1328, KIF1A, KIF21A, KLB, KLF5, KLHL18, KLHL36, KLK10, KLK11, KLRG2, KMO, KRABD5, KRCC1, KRT13, KRT18, KRT19, KRT8, KRT80, KRTCAP3, KSR2, LAD1, LAMA5, LAMTOR4, LARGE1, LCN2, LDLRAD4, LFNG, LHX1, LHX4, LINGO1, LLGL2, LMBR1, LMTK3, LMX1B, LNX2, LONRF2, LPCAT1, LRATD2, LRMDA, LRP1B, LRRC1, LRRC4, LSAMP, LYPD1, LYPD3, LYPD6B, MAB21L3, MACROD2, MAF, MAFA, MAFB, MAFK, MAGI1, MAL2, MANSC1, MAOA, MAOB, MAP10, MAP2K6, MAP3K1, MAP3K8, MAP7, MAPK3, MAPRE3, MAPT, MARCKSL1, MARVELD2, MARVELD3, MB, MBNL3, MCCC2, MCM10, ME1, MED12L, MED13, MEIG1, MGAT4A, MGMT, MGP, MGST2, MINDY1, MISP3, MLPH, MLYCD, MMP15, MNX1, MPP7, MPPED2, MPZL2, MPZL3, MR1, MREG, MRPL57, MSI2, MSMB, MSRB2, MSX2, MT-CO1, MT-CO2, MT-CYB, MT-ND4, MT-ND4L, MT-ND5, MT-ND6, MTARC1, MTHFSD, MTUS1, MUC1, MUC5AC, MUC5B, MUCL1, MYB, MYBL1, MYCL, MYEF2, MYH14, MYLIP, MYO15B, MYO16, MYO5B, MYO5C, MYORG, N4BP3, NAIP, NALF1, NAP1L2, NAPEPLD, NAT1, NCAM2, NCKAP1L, NCKAP5, NCOA1, NCOA3, NEBL, NECAB1, NECTIN2, NECTIN4, NEDD9, NEK5, NEO1, NET1, NFATC2, NFATC3, NHERF1, NHERF2, NHLRC1, NHS, NIPAL2, NIPSNAP1, NMD3, NME7, NMNAT3, NOC2L, NOS1AP, NOTCH3, NOXA1, NOXRED1, NPDC1, NPEPL1, NPNT, NPRL2, NPY1R, NQO1, NR2F2, NRARP, NRAS, NRCAM, NSUN7, NT5C2, NUDT16L1, NUDT17, NUP210, NXNL2, NXPH3, OCIAD2, OCLN, ONECUT2, OPN3, OR4F17, OR8A1, OR9H1, OSBPL10, OSBPL7, OSR2, OTUD6B, OVOL2, P2RY2, P3R3URF-PIK3R3, P4HTM, PACSIN1, PARD6B, PAWR, PAX9, PBX1, PCDH1, PCDH8, PCDHA10, PCDHA11, PCDHA12, PCDHA13, PCDHA6, PCDHAC2, PCDHB14, PCDHB16, PCDHB2, PCDHB3, PCDHB4, PCDHB7, PCDHB9, PCDHGA2, PCDHGA5, PCLO, PCP4, PCSK1N, PDE9A, PDGFA, PDGFB, PDGFRL, PDK3, PDK4, PDZD2, PDZK1, PERP, PEX11A, PGCKA1, PGR, PIGM, PIGN, PIK3C2B, PIK3R1, PIK3R3, PIP5K1B, PIR, PITRM1, PKHD1L1, PKIA, PKIB, PKN3, PKP1, PKP2, PLA2G4F, PLCB4, PLCXD3, PLEK2, PLEKHA6, PLEKHA7, PLEKHB1, PLEKHF2, PLPPR5, PLS1, PLXDC2, PLXNA4, PLXNB1, PLXND1, PMEPA1, PNMA2, POF1B, POLR3GL, POLR3K, POTEB3, POTEI, PPFIA3, PPIC, PPL, PPM1D, PPM1E, PPM1H, PPM1L, PPM1N, PPP1R13B, PPP1R1C, PPP1R3D, PPP2R2C, PRAG1, PRDM6, PRDX2, PRELID1, PRG4, PRICKLE2, PRLR, PRMT6, PROM2, PROSER1, PRPF18, PRR15, PRR15L, PRRG2, PRRT3, PRSS16, PRSS23, PRSS8, PRUNE1, PSD4, PSMD6, PTGFRN, PTK6, PTPN6, PTPRN2, PVR, PXMP2, PXMP4, PYCARD, PYROXD2, QPRT, RAB11FIP1, RAB11FIP4, RAB15, RAB17, RAB25, RAB31, RAB37, RAB39B, RAB3D, RAB9B, RAD51C, RAD9A, RAMP3, RASA4, RASAL1, RASEF, RASGRP1, RBM47, RDX, REEP1, REEP6, REG4, REPS2, RERG, RET, RFX3, RGS22, RGS6, RHOBTB3, RHOD, RHOU, RHPN1, RHPN2, RIMKLA, RIPPLY3, RLN2, RNASE1, RNASET2, RNF150, RNF183, RNF208, RNF223, RNF31, RNF43, RNFT1, ROGDI, RPS6KB1, RRAGA, RSPH1, RTN4RL1, RUBCNL, RXRA, S100A14, S100A7, S100A8, S100A9, S100P, SACK1A, SACK1B, SACK1H, SAMD12, SAMD15, SBK1, SCARA5, SCUBE2, SDK1, SDK2, SDR16C5, SDR42E1, SDSL, SELENBP1, SELENOT, SEMA3B, SEMA3C, SEMA3F, SEMA4A, SEMA4D, SEMA6A, SERINC5, SERPINA1, SERPINA5, SERPINB9, SESN3, SFMBT1, SFN, SFXN2, SGK3, SH3BGRL2, SH3BP5, SH3GLB2, SH3RF2, SH3YL1, SHC4, SHH, SHROOM2, SHROOM3, SHTN1, SIKE1, SIPA1L1, SIPA1L2, SKA2, SLAIN1, SLC12A2, SLC12A5, SLC12A9, SLC15A2, SLC16A14, SLC1A2, SLC1A5, SLC24A3, SLC25A21, SLC27A2, SLC27A3, SLC29A2, SLC2A10, SLC2A8, SLC35E2B, SLC37A1, SLC38A1, SLC39A4, SLC39A6, SLC43A2, SLC44A2, SLC46A3, SLC4A10, SLC66A3, SLC6A14, SLC7A2, SLC9A2, SLC9A4, SLITRK6, SLX4IP, SMAD6, SMARCD2, SMIM14, SMIM22, SNX10, SORT1, SOX2, SOX3, SOX4, SPATA13, SPATA18, SPDEF, SPDYE3, SPICE1, SPIN2B, SPINK5, SPINK9, SPINT1, SPINT2, SPIRE2, SPPL2A, SPTBN2, SPTSSA, SPTSSB, SSBP2, ST14, ST8SIA6, STARD10, STOX2, STRBP, STXBP4, SULF1, SULF2, SULT1A1, SULT1A3, SULT1A4, SULT2B1, SUPT4H1, SUSD2, SUSD4, SYBU, SYK, SYNE4, SYNGR2, SYT1, SYT10, SYTL1, SYTL2, SYTL5, TACSTD2, TAF11, TAF1C, TAFA5, TANC2, TASOR2, TBC1D30, TBX2, TC2N, TCAF2, TCEAL1, TCF24, TDG, TDRD5, TENT5C, TES, TESMIN, TET1, TET2, TFAP2C, TFF1, TFF3, TFPT, TGFA, THEM6, THOC7, THRB, TIMM8A, TIMP3, TINCR, TJP3, TLE2, TLR5, TM7SF2, TMC4, TMC6, TMCC1, TMEM107, TMEM134, TMEM150C, TMEM164, TMEM178B, TMEM179B, TMEM187, TMEM26, TMEM64, TMPRSS13, TMPRSS3, TMPRSS4, TNFRSF11A, TOB1, TOP2B, TOX3, TPD52, TPD52L1, TPM1, TPSG1, TPTE, TRAPPC2L, TRAPPC6A, TRIM33, TRIM37, TRMT10B, TSEN54, TSGA10, TSPAN1, TSPAN13, TSPAN15, TSPYL5, TST, TSTD1, TTC39A, TTC6, TTC9, TUBD1, TXNIP, TYRP1, TYW2, UCP2, UGDH, UGT2B15, UGT2B17, ULK1, UNC5B, UPK3B, USP32, USP43, USP6, USP6NL, VAMP8, VAV3, VIPR1, VLDLR, VMP1, VWA1, VXN, WDR97, WFS1, WNT7B, WWOX, WWP1, XBP1, XKR9, YBX2, ZBTB42, ZDHHC12, ZDHHC21, ZDHHC24, ZFHX3, ZFP30, ZG16, ZG16B, ZHX2, ZMYM2, ZMYND11, ZNF107, ZNF124, ZNF185, ZNF20, ZNF226, ZNF253, ZNF28, ZNF345, ZNF404, ZNF43, ZNF443, ZNF467, ZNF468, ZNF48, ZNF493, ZNF525, ZNF528, ZNF563, ZNF564, ZNF579, ZNF600, ZNF611, ZNF616, ZNF641, ZNF652, ZNF681, ZNF703, ZNF704, ZNF708, ZNF709, ZNF711, ZNF732, ZNF736, ZNF738, ZNF790, ZNF799, ZNF808, ZNF823, ZNF880, ZNG1E, ZNRF1, ZSCAN4

Column: jci-134-170953-s119.xlsx-CC-suppressed_genes-Figure_S1_Genes_in_venn_diagram
Genes (28): AGR3, BCAS1, CLIC3, CXCL12, EFEMP1, H4C3, HHIPL2, HSPA2, HSPB1, ID2, ID3, ID4, IGFBP5, KLK11, KRT18, MGP, MSMB, MTURN, RAMP3, RASGEF1B, SCUBE2, SELENBP1, SLC24A3, SRPX2, TMEM164, TXNIP, UBE2E2, UGT2B15

Column: jci-134-170953-s119.xlsx-CC-suppressed_proteins-Figure_S1_Genes_in_venn_diagram; jci-134-170953-s123.xlsx-STRING_mapping_down_coculture-preferredName
Genes (30): AFP, AGR2, AHSG, BCAS1, CBX5, CFDP1, CRIP2, EVL, GGCT, HMGN1, HMGN2, HSPB1, ISOC1, ITIH2, KRT8, LUM, MAPT, MEGF8, NRCAM, NUCKS1, PARD6B, PIR, PPIC, PRDX2, SEMG1, SYTL2, TFF1, TPD52L1, TPM1, UGDH

Column: jci-134-170953-s120.xlsx-Borrowed_edges-PLG
Genes (1429): A2M, AASDH, ABCA1, ABCE1, ABHD6, ABI1, ABI2, ABI3, ABI3BP, ABL1, ACAA1, ACACB, ACADM, ACADVL, ACAN, ACAT2, ACE, ACOX1, ACRV1, ACSBG2, ACSL1, ACSL3, ACSL4, ACSL5, ACSL6, ACTA1, ACTA2, ACTB, ACTG1, ACTG2, ACTN1, ACTN2, ACTN4, ACTR2, ACVR2A, ACVR2B, ADA, ADA2, ADAM10, ADAM17, ADAM9, ADAMTS4, ADAR, ADCY10, ADCY4, ADCY8, ADCYAP1, ADD2, ADGRL1, ADIPOQ, ADM, ADORA1, ADORA2A, ADORA3, ADSS1, ADSS2, AFP, AGA, AGK, AGPS, AGRN, AGT, AGTR1, AGXT, AGXT2, AHCY, AHCYL1, AHR, AIF1, AK1, AK4, AKR1B1, AKR1B10, AKT1, ALAS1, ALB, ALDH18A1, ALDH2, ALDH3A1, ALDH3A2, ALDOA, ALOX5AP, ALPL, ALS2, AMACR, AMH, ANAPC1, ANAPC11, ANAPC4, ANG, ANGPT1, ANGPT2, ANGPTL4, ANK2, ANK3, ANKRD45, ANPEP, ANXA1, ANXA2, ANXA5, AOC1, AP2A1, AP2M1, AP3B1, APBB1IP, APC, APLP1, APLP2, APOA1, APOA4, APOB, APOE, APOL1, APP, APRT, AQP4, AR, ARF1, ARF3, ARF6, ARG1, ARHGAP10, ARHGAP45, ARHGAP5, ARHGDIA, ARHGEF1, ARHGEF10, ARHGEF15, ARHGEF28, ARHGEF6, ARL2, ARPC1A, ARPC1B, ARPC3, ARPC5, ASB4, ASB9, ASNS, ASPN, ASS1, ASTL, ATF3, ATG12, ATG5, ATG7, ATIC, ATM, ATN1, ATP5F1A, ATP5F1B, ATP5PB, ATR, ATXN2, AURKA, AURKB, AVP, AXL, B2M, B3GAT1, B4GALT7, BACE2, BAG3, BBOX1, BBS9, BCAR1, BCAT1, BCKDHA, BCL2A1, BCL2L1, BCL7C, BDNF, BECN1, BGN, BIN1, BLK, BMAL1, BMP15, BMP2, BMP4, BMPR1A, BPGM, BPTF, BRCA1, BRCA2, BST2, BTK, BTRC, C3, C3AR1, C4A, C5AR1, C8A, CA8, CABIN1, CACNA1C, CALB2, CALCA, CALD1, CALM1, CALM2, CALM3, CALR, CAMK2A, CAMK2B, CAMK2D, CAMP, CANT1, CAP2, CAPZB, CARD11, CARM1, CASC3, CASP3, CASP8, CAT, CAV1, CAV3, CBFB, CBL, CBLB, CBLC, CCAR1, CCL11, CCL13, CCL2, CCL20, CCL25, CCL27, CCL5, CCND1, CCND2, CCR10, CCR5, CCR7, CCRL2, CCT4, CD14, CD19, CD1A, CD27, CD28, CD2BP2, CD33, CD34, CD36, CD38, CD3G, CD40, CD44, CD55, CD59, CD68, CD80, CD86, CD9, CDA, CDC20, CDC25A, CDC42, CDC5L, CDC73, CDH1, CDH2, CDH23, CDH5, CDK1, CDKN1B, CDKN2A, CDX2, CEBPD, CEL, CELF3, CENPV, CEP290, CFL1, CFTR, CGA, CHAD, CHD7, CHGA, CHI3L1, CHL1, CHRM1, CHRM2, CHST11, CHSY3, CKB, CKM, CLCA1, CLIP2, CLPS, CLPX, CLTA, CLTC, CLU, CMPK2, CNN2, CNN3, CNR1, CNR2, COG2, COL11A1, COL1A1, COL1A2, COL2A1, COL3A1, COL4A5, COL6A1, COMMD3-BMI1, COPB1, COPS5, CORT, COX8A, CPE, CPSF6, CPT1A, CPT1C, CPT2, CR2, CRAT, CRBN, CREB1, CREBBP, CRK, CRKL, CRP, CRTAM, CRTAP, CRTC2, CRTC3, CRY1, CS, CSF1, CSF2, CSF3, CSF3R, CSPG4, CST3, CTBP1, CTBP2, CTCF, CTH, CTLA4, CTNNB1, CTNNBL1, CTNND1, CTRB1, CTSA, CTSC, CTSD, CTSL, CTSV, CTSZ, CTTN, CUL1, CUL4A, CX3CL1, CXCL1, CXCL10, CXCL11, CXCL12, CXCL2, CXCL3, CXCL6, CXCL8, CXCR2, CXCR4, CXCR5, CYBA, CYBB, CYCS, CYFIP1, CYP1A1, CYP27B1, CYSLTR2, DAB2, DAND5, DAO, DBN1, DBNL, DCK, DCN, DCTN1, DCTPP1, DDB1, DDOST, DDX3X, DDX5, DDX56, DDX60, DECR1, DECR2, DGAT1, DGAT2, DGKH, DGKZ, DGUOK, DHX8, DHX9, DIABLO, DICER1, DISC1, DLG1, DLG2, DLG4, DMD, DNAJC3, DNM1, DNM2, DNM3, DNMT1, DNTT, DOCK1, DOCK2, DOCK4, DPP4, DPP7, DPYSL2, DRC2, DSE, DTX3L, DUT, DVL2, DYNC1H1, DYNLL1, DYNLL2, DYNLT1, DYSF, EDN1, EEA1, EEF1A1, EEF1G, EFNB2, EGF, EGFR, EGR1, EHBP1, EHMT2, EIF2AK2, EIF3A, EIF3L, EIF3M, EIF4A3, EIF4E, EIF4G1, ELANE, ELAVL1, ELAVL4, ELN, ENG, ENO2, ENO3, ENPP1, ENPP3, ENTPD1, ENTPD3, EP300, EP400, EPAS1, EPHA2, EPHA4, EPHB2, EPO, EPRS1, EPS15, EPS8, ERBB2, ERBB4, ESR1, EXOC4, EXOSC10, EZH2, EZR, F13A1, F13B, F2, F2R, F2RL2, F3, F5, FABP3, FABP5, FADD, FAP, FASN, FAU, FBN1, FBXL4, FBXL5, FBXO11, FBXO2, FBXW11, FBXW9, FCGR1A, FCGR2A, FGA, FGF2, FGF23, FGF8, FGFR1, FGG, FKBP1A, FKBP2, FKBP4, FLNA, FLNB, FLNC, FLT3, FLT4, FMN1, FMR1, FN1, FNBP1, FNDC5, FOS, FOSB, FOSL1, FOXM1, FOXP3, FSCN1, FST, FSTL1, FSTL3, FSTL5, FTCD, FTH1, FURIN, FUS, FYB1, FYN, GABBR2, GAD1, GAD2, GADD45B, GAK, GAN, GAP43, GAPDH, GAPVD1, GAR1, GART, GATA3, GBA1, GBE1, GBF1, GCG, GCH1, GDI2, GFAP, GGCT, GGH, GIPC1, GIPR, GIT1, GJA1, GK, GK2, GLDC, GMPS, GNA13, GNA14, GNAI1, GNAI2, GNAO1, GNB1, GNB4, GNG10, GNG11, GNG13, GNG3, GNG8, GNL3, GNRH1, GNS, GOLT1B, GOT1, GOT2, GP1BA, GP5, GP6, GPD1, GPER1, GPIHBP1, GPNMB, GPR17, GPR183, GPR55, GPX1, GRB2, GREM1, GRIA1, GRIA2, GRIN1, GRIP1, GRM1, GRM5, GRM8, GSK3B, GSS, GSTP1, GTF2E1, GTF2F1, GUCY2F, GZMA, GZMB, H1-3, H2AX, H2BC12L, H3-3B, H4C1, H4C3, H4C6, H6PD, HAL, HCK, HDAC1, HDAC4, HDAC6, HDLBP, HELZ2, HERC5, HGF, HGS, HIF1A, HIF3A, HIRA, HK1, HK2, HLA-A, HLA-B, HLA-C, HLA-DPA1, HLA-DPB1, HLA-DQB1, HLA-DRA, HLA-DRB1, HMGA2, HNRNPA1, HNRNPH1, HNRNPH2, HNRNPK, HP, HRAS, HRC, HRG, HSF1, HSP90AA1, HSP90AB1, HSP90B1, HSPA4, HSPA5, HSPA6, HSPA8, HSPG2, HTT, HUWE1, IAPP, IBSP, ICAM1, IDH1, IDH2, IDH3A, IDO1, IDO2, IFI27, IFIH1, IFIT2, IFIT3, IFIT5, IFITM3, IFNAR1, IFNAR2, IFNG, IFNL3, IFNW1, IFT54, IGF1R, IGF2, IGF2BP1, IGF2R, IKBKB, IKBKG, IL10, IL12A, IL13, IL15, IL17A, IL1B, IL2, IL21, IL2RB, IL4, IL6, IL6ST, IL7R, ILK, IMP3, INA, INHA, INHBE, INS, IQGAP1, IRAK1, IRF1, IRF3, IRF4, IRF6, IRF7, IRS1, ISG15, ITGA1, ITGA11, ITGA2, ITGA2B, ITGA3, ITGA4, ITGA5, ITGA6, ITGA8, ITGA9, ITGAM, ITGAV, ITGAX, ITGB1, ITGB2, ITGB3, ITGB5, ITGB7, ITGB8, ITIH2, ITIH3, ITPA, ITPR3, ITSN1, ITSN2, JAG1, JAK1, JAK2, JAK3, JUN, JUNB, KALRN, KARS1, KCNA5, KCNN3, KDELR1, KDR, KEAP1, KHDRBS1, KHSRP, KIF11, KIF17, KIF23, KIF3B, KIF9, KIT, KLF5, KLHL2, KLHL42, KLK3, KLKB1, KNG1, KPNB1, KRAS, KRT19, KRT5, KSR1, KTN1, KYNU, L1CAM, LAMA1, LAMA2, LAMB1, LAMB2, LAMB3, LAP3, LAPTM5, LATS2, LCN2, LCP1, LDB3, LDHA, LDHAL6B, LDHB, LDLR, LEF1, LEPR, LETM1, LGALS3, LGALS3BP, LGALS4, LIF, LIFR, LIG1, LILRB1, LILRB3, LIN7C, LIPA, LIPC, LIPG, LOX, LOXL2, LPA, LPAR1, LPAR6, LPL, LRPAP1, LRRC7, LRRK2, LTV1, LUM, LY96, LYN, M6PR, MAF, MAFB, MAG, MAGT1, MAP1B, MAP1LC3A, MAP2, MAP2K1, MAP2K4, MAP2K7, MAP3K1, MAP3K5, MAP3K7, MAPK1, MAPK10, MAPK14, MAPK3, MAPK8, MAPRE3, MAPT, MCF2, MDM2, ME1, MECP2, MELTF, MEN1, MET, MFGE8, MGAM, MGLL, MIA3, MLEC, MME, MMP1, MMP13, MMP14, MMP2, MMP3, MMP9, MPO, MPZ, MRAS, MRC1, MRPL1, MRTFA, MSN, MSTN, MT-CO2, MT-CO3, MTOR, MUC1, MUSK, MX1, MX2, MYBPH, MYC, MYD88, MYH10, MYH11, MYH2, MYH9, MYL1, MYL11, MYL2, MYL3, MYL4, MYL6, MYL7, MYL9, MYLIP, MYLK, MYO1F, MYO5A, MYO6, MYOC, MYOCD, MYOD1, MYOF, MYOG, MYOM2, NAALADL1, NADSYN1, NAGLU, NAMPT, NCAM1, NCBP1, NCF1, NCF2, NCKAP1L, NCR1, NCSTN, NDEL1, NDUFAB1, NEDD8, NEFL, NEFM, NES, NFATC1, NFATC2, NFKB1, NGF, NID1, NIPBL, NIT2, NKX3-1, NME1, NME1-NME2, NME7, NMNAT2, NMRAL1, NOD2, NOLC1, NOS1, NOS2, NOS3, NOTCH1, NOTCH4, NOX1, NPC2, NPPC, NPSR1, NPY, NR0B2, NR1H4, NR3C1, NRAS, NRN1, NT5C2, NT5C3A, NT5E, NTN1, NTRK1, NTRK2, OAS1, OASL, OAT, OCRL, OLA1, OLIG2, OPRM1, ORM1, ORM2, OSM, OXA1L, P2RY11, P2RY14, P4HB, PAFAH1B1, PAH, PAK1, PAK2, PAK3, PAK4, PARD3, PARD6A, PARK7, PARP14, PARP9, PC, PCSK9, PDCD4, PDE3A, PDE3B, PDE4A, PDE6B, PDE6D, PDE6G, PDE8B, PDGFRA, PDGFRB, PEBP1, PECAM1, PEX11A, PEX12, PEX5, PEX7, PF4, PFN1, PGK1, PGM1, PGM3, PGM5, PGR, PGRMC1, PHGDH, PIH1D1, PIK3C2A, PIK3CA, PIK3CG, PIK3R1, PIK3R2, PINK1, PIP4K2A, PKM, PKN1, PLA2G12B, PLA2G1B, PLA2G6, PLAU, PLAUR, PLCB1, PLCB2, PLCB3, PLCB4, PLCG1, PLCG2, PLCH1, PLEC, PLG, PLIN1, PLIN2, PLS1, PLS3, PML, PNLIP, PNPLA2, PNPLA3, POLE, POLR2A, POLR2E, POLR2I, POLR2K, POLR3C, POSTN, PPARA, PPARG, PPARGC1A, PPIL3, PPM1B, PPP1CA, PPP1CB, PPP1CC, PPP2R2A, PPP2R5D, PPP3CA, PPP3R1, PPT2, PRCP, PRDX1, PRKACB, PRKCD, PRKN, PRL, PRNP, PROC, PROKR2, PRPF3, PRSS1, PSAP, PSAT1, PSEN1, PSMA1, PSMA3, PSMA7, PSMB1, PSMB8, PSMB9, PSMC2, PSMD1, PSMD14, PSME3, PSMF1, PTBP1, PTEN, PTGER3, PTGES3, PTGS1, PTGS2, PTK2, PTK2B, PTPN11, PTPN2, PTPRC, PTPRZ1, PXN, PYCR1, PYGM, QSOX1, RAB3IP, RAB5C, RAB7A, RAC1, RAC2, RAC3, RACK1, RALA, RALB, RAN, RAP1B, RASGRF2, RASSF5, RB1, RBBP6, RBM8A, RBMS1, RCN1, RDX, RELA, RELB, RELN, REM1, RETN, REXO4, RFC5, RHOA, RHOB, RHOC, RHOQ, RIGI, RIN1, RNASET2, RND3, RNF115, RNF213, RNF41, ROCK1, ROCK2, RPL15, RPL26, RPL37A, RPL4, RPL8, RPN1, RPN2, RPS17, RPS18, RPS19, RPS27A, RPS3, RPS6KB1, RRM1, RRM2, RRP9, RSAD2, RSL24D1, RTN4R, RUNX2, RUNX3, S100A4, S100A6, S100B, SAA1, SAMSN1, SAP18, SAP30BP, SCCPDH, SCD, SCFD1, SCG2, SCGN, SCP2, SDC1, SDC2, SDC3, SDC4, SELL, SEMA3A, SEMA4B, SERBP1, SERPINA1, SERPINA10, SERPINB2, SERPINB3, SERPINC1, SERPINE1, SERPINE2, SERPINF1, SF1, SF3B3, SFN, SGCE, SH3GL2, SHC1, SHH, SHMT2, SIRT1, SIRT6, SLC27A2, SLC2A3, SLC30A8, SLC38A2, SLC6A3, SLC7A11, SLC9A3, SMAD2, SMAD3, SMAD4, SMAD5, SMAD9, SMARCC1, SMARCC2, SMC2, SMC4, SMN1, SMN2, SMS, SMTN, SMURF1, SNAI1, SNAI2, SNAP25, SNAP91, SNCA, SNRNP70, SNW1, SNX1, SNX16, SNX2, SNX3, SNX4, SNX5, SNX9, SOCS1, SOCS3, SOD1, SOD2, SORBS1, SORL1, SORT1, SOS1, SOST, SOX2, SP1, SP100, SPARC, SPG7, SPHK1, SPI1, SPN, SPP1, SPTAN1, SPTB, SPTBN4, SRC, SREBF1, SRGN, SRSF11, SRSF2, SRSF9, SST, SSTR2, STAT1, STAT2, STAT3, STAT4, STAT6, STING1, STK11, STMN2, STRAP, STRN, STUB1, SUMO1, SUN2, SYK, SYMPK, SYNCRIP, SYP, SYT1, TAC1, TACR1, TACR3, TAGLN, TALDO1, TAS2R60, TBX1, TBX21, TCF7L2, TET1, TFPI2, TFRC, TGFB1, TGFB1I1, TGFB2, TGFB3, TGFBR2, TGM2, TGOLN2, TH, THBD, THBS1, THBS2, THOC3, THPO, THY1, TIAM1, TIMP1, TIMP2, TIMP3, TJP1, TKFC, TKTL1, TLE3, TLE4, TLN1, TLR2, TLR3, TLR4, TMEM38B, TMOD1, TMOD4, TNF, TNFAIP6, TNFRSF1B, TNFRSF8, TNFRSF9, TNFSF11, TNNI3, TNNT2, TNS1, TNXB, TOLLIP, TP53, TPI1, TPM4, TRAF3, TRAF3IP3, TRAF6, TRAIP, TRAPPC6B, TRIM2, TRIM21, TRIM24, TRIM25, TRIM33, TRIM72, TRIO, TRPV1, TSC1, TSC2, TSG101, TSN, TST, TTL, TUBA1A, TUBB6, TWIST1, TWIST2, TXN, TXNRD1, TYK2, TYMS, TYROBP, TYRP1, TYSND1, UBA1, UBA52, UBA6, UBA7, UBAC1, UBB, UBC, UBE2A, UBE2D1, UBE2D2, UBE2D3, UBE2I, UBE2J1, UBE2L6, UBE3A, UBE3C, UBE4A, UBQLN2, UBR4, UCHL1, UCKL1, UCP1, UNC45A, USH2A, USP10, USP14, USP18, USP2, USP25, USP5, USP9X, UTRN, VASP, VCAN, VCL, VCP, VEGFA, VEGFC, VEGFD, VHL, VIM, VLDLR, VNN1, VPS29, VPS35, VTI1B, VTN, VWF, WAS, WASF3, WASL, WDR3, WDR48, WDR5, WDTC1, WLS, WNT1, WNT16, WNT5A, WT1, WWP1, XIAP, XPNPEP2, YBX1, YME1L1, YWHAH, YWHAZ, ZNFX1, ZWINT, ZYX

Column: jci-134-170953-s120.xlsx-Borrowed_edges-PRNP
Genes (1387): A2M, AAAS, AASDH, AASDHPPT, ABCA1, ABCD1, ABCE1, ABHD6, ABI1, ABI3, ABI3BP, ABL1, ACAA1, ACADM, ACAN, ACE, ACOX1, ACOX2, ACSBG1, ACSBG2, ACSL1, ACSL3, ACSL4, ACSL5, ACSL6, ACTA1, ACTA2, ACTB, ACTG1, ACTN1, ACTN2, ACTN4, ACTR2, ACVR1, ACVR1C, ACVR2A, ACVR2B, ADA, ADA2, ADAM10, ADAR, ADCY4, ADCY7, ADCY8, ADCYAP1, ADD2, ADGRL1, ADGRL2, ADIPOQ, ADM, ADORA1, ADSS2, AFP, AGA, AGER, AGK, AGPS, AGRN, AGT, AGTR1, AGXT, AGXT2, AHCY, AHCYL1, AHNAK, AHR, AHSG, AK5, AKAP9, AKR1A1, AKR1B1, AKR1B10, AKT1, AKT2, ALB, ALDH18A1, ALDH2, ALDH3A2, ALDOA, ALOX5AP, AMACR, AMH, ANAPC1, ANAPC11, ANG, ANGPTL4, ANK2, ANK3, ANLN, ANOS1, ANPEP, ANXA1, ANXA2, ANXA5, ANXA7, AOC1, AP2A1, AP2M1, AP3B1, APBB1, APBB1IP, APEX1, APLP2, APOA1, APOA4, APOB, APOC2, APOE, APOL1, APP, APRT, AR, ARAF, ARF1, ARF3, ARF5, ARF6, ARFGAP1, ARG1, ARHGEF1, ARHGEF12, ARHGEF15, ARHGEF28, ARHGEF6, ARHGEF7, ARID1A, ARL2, ARPC1A, ARPC3, ARPC5, ASB1, ASB10, ASB9, ASPN, ASS1, ATF3, ATG12, ATG7, ATIC, ATM, ATP13A2, ATP5F1A, ATP5F1B, ATP5PO, ATP6V0C, ATP8A1, ATR, ATXN2, AURKA, AURKB, AVP, AVPR1B, AZU1, B2M, B3GAT1, BAG3, BAMBI, BCAR1, BCAT1, BCL2A1, BCL2L1, BDNF, BECN1, BGLAP, BGN, BIN1, BMP15, BMP2, BMP4, BMP7, BPGM, BPTF, BRCA1, BRCA2, BST1, BST2, BTK, BUB1B, C1QBP, C3, C4A, C5AR1, CA8, CABIN1, CACNA1A, CACNA1B, CALB2, CALCA, CALD1, CALM1, CALM2, CAMK2A, CAMK2B, CAMK2D, CANT1, CAP1, CAP2, CAPZB, CARD11, CARM1, CASP3, CASP8, CAT, CAV1, CAV3, CBFB, CBL, CBLB, CCDC88A, CCL16, CCL19, CCL2, CCL20, CCL25, CCL27, CCL5, CCNA2, CCND1, CCT4, CCT8, CD14, CD27, CD28, CD33, CD34, CD38, CD3G, CD40, CD40LG, CD44, CD53, CD55, CD59, CD63, CD68, CD80, CD86, CD9, CDA, CDC20, CDC42, CDC5L, CDH1, CDH2, CDH23, CDH5, CDK1, CDKN1A, CDKN1B, CDKN2A, CEACAM1, CEBPD, CELF3, CENPT, CEP290, CFL1, CFTR, CGA, CGN, CHAD, CHD7, CHEK1, CHI3L1, CHL1, CHRM1, CHRM2, CHSY1, CIT, CKB, CKM, CLIP2, CLPX, CLTA, CLTC, CMPK2, CNN2, CNN3, CNR1, CNR2, COG2, COL11A1, COL1A1, COL1A2, COL3A1, COL4A5, COL6A1, COMMD1, COMMD3-BMI1, COPB1, COPS5, CORT, COX5A, COX6C, COX8A, CPSF6, CPT1C, CRK, CRKL, CRP, CRTAM, CRTAP, CRTC2, CRTC3, CS, CSF1, CSF3, CSF3R, CSNK2A1, CSPG4, CST3, CTBP1, CTBP2, CTCF, CTH, CTLA4, CTNNB1, CTNNBL1, CTSA, CTSC, CTSL, CTSS, CTSZ, CTTN, CUL1, CUL4A, CUL7, CX3CL1, CXCL1, CXCL10, CXCL11, CXCL12, CXCL2, CXCL3, CXCL6, CXCL8, CXCR4, CYBA, CYBB, CYCS, CYFIP1, CYP1B1, DAB1, DAB2, DAO, DBNL, DCC, DCN, DCTN1, DDB1, DDOST, DDX56, DDX60, DECR1, DECR2, DGAT1, DGAT2, DGKH, DGKZ, DGUOK, DHX15, DHX16, DHX37, DHX8, DHX9, DICER1, DISC1, DLG1, DLG4, DMD, DNAJC3, DNM1, DNM2, DNM3, DNMT1, DOCK1, DOCK4, DPP4, DPT, DPYSL2, DRC2, DSE, DSPP, DTX3L, DUT, DVL2, DYNC1H1, DYNLL2, DYSF, ECE1, EDN1, EEA1, EEF1A1, EEF1G, EFNB1, EFNB2, EGF, EGFR, EGR1, EHBP1, EHHADH, EIF2AK2, EIF3A, EIF3L, EIF3M, EIF4A1, EIF4A3, EIF4E, EIF4G1, EIF4G3, EIF5B, ELANE, ELAVL1, ELAVL4, ELMO1, ELN, ELOB, ELOC, ENAH, ENG, ENO2, ENPP1, ENTPD1, ENTPD3, ENTPD6, EP300, EPAS1, EPCAM, EPHB2, EPHB3, EPO, EPRS1, EPS15, EPS8, ERBB2, ERBB4, ESR1, ETFA, EXOC3, EXOC6, EXOC8, EXOSC10, EZH2, EZR, F10, F13A1, F13B, F2, F2R, F2RL2, F3, F5, F8, FA2H, FABP5, FAP, FASN, FAU, FBL, FBN1, FBXO2, FBXO32, FBXO7, FBXW11, FCER1G, FCGR1A, FCGR2A, FGA, FGF2, FGF23, FGFR1, FGFR3, FGG, FKBP1A, FKBP2, FKBP4, FKBP5, FLNA, FLNB, FLNC, FLT3, FLT4, FMN1, FMR1, FN1, FNBP1, FOSB, FOSL1, FOXM1, FOXO3, FOXP3, FPR1, FPR2, FRK, FSCN1, FSHB, FST, FSTL1, FSTL3, FSTL5, FTCD, FTH1, FUCA2, FURIN, FUS, FXR1, FYB1, FYN, G6PD, GAB1, GAK, GAN, GAP43, GAPDH, GAPVD1, GAR1, GART, GAST, GATA2, GATA3, GATA4, GATA6, GBE1, GBF1, GCG, GDE1, GDI2, GFAP, GGCT, GGH, GJA1, GK, GK2, GLDC, GLRX3, GLUD2, GMPS, GNA14, GNAI1, GNB4, GNG10, GNG11, GNG13, GNG3, GNL3, GNRH1, GNRHR, GNS, GOLGA4, GOT1, GP1BA, GP5, GP6, GP9, GPC3, GPER1, GPNMB, GPR17, GPR55, GPT, GPX1, GRB2, GREM1, GRIA1, GRIA2, GRIN1, GRIP1, GRM1, GRM5, GSK3B, GSR, GSS, GSTM5, GSTP1, GTF2E1, GTF2F1, GUCY2F, GUK1, H1-0, H1-3, H2BC21, H3-3B, H4C1, H4C6, H6PD, HDAC1, HELZ2, HERC5, HIBCH, HIF3A, HIP1R, HIRA, HK1, HK2, HLA-A, HLA-B, HLA-C, HLA-DPA1, HLA-DRA, HLA-G, HMGA2, HMGCL, HMMR, HNRNPA1, HNRNPH1, HNRNPK, HPSE, HRAS, HRC, HRG, HSF1, HSP90AA1, HSP90AB1, HSP90B1, HSPA1A, HSPA4, HSPA5, HSPA6, HSPA8, HSPD1, HSPG2, HUWE1, IBSP, ICAM1, IDH1, IDH2, IDH3A, IDH3G, IDO1, IDO2, IFI27, IFIH1, IFIT2, IFIT3, IFIT5, IFITM3, IFNA10, IFNA17, IFNAR1, IFNAR2, IFNG, IFNW1, IFT54, IGF1, IGF1R, IGF2, IGF2BP1, IGF2R, IKBKB, IKBKG, IL10, IL12A, IL13, IL15, IL17A, IL1B, IL2, IL21, IL4, IL5, IL6, IL6ST, IL7R, ILK, IMP3, IMPDH1, IMPDH2, INA, INHA, INHBE, INS, IQGAP1, IRAK1, IRF1, IRF2, IRF3, IRF4, IRF6, IRF7, IRF8, IRF9, IRS1, ISG15, ISLR, ITCH, ITGA1, ITGA11, ITGA2, ITGA2B, ITGA3, ITGA4, ITGA5, ITGA6, ITGA8, ITGA9, ITGAL, ITGAM, ITGAV, ITGAX, ITGB1, ITGB2, ITGB3, ITGB5, ITPA, ITPKB, ITPR3, ITSN1, ITSN2, JAK1, JAK2, JUN, JUNB, JUP, KARS1, KAT5, KCNN3, KDELR1, KDR, KEAP1, KHSRP, KIF23, KIF3B, KIT, KLF4, KLHL2, KLKB1, KNG1, KPNB1, KRAS, KRT19, KSR1, KTN1, KYNU, LAMA1, LAMB1, LAMB3, LAP3, LCAT, LCN2, LDB3, LDHA, LDHAL6B, LDHB, LDLR, LETM1, LGALS3, LGALS3BP, LGALS4, LIF, LIFR, LILRB3, LIMK1, LIN7C, LINGO1, LIPA, LIPC, LOX, LOXL2, LPA, LPAR1, LPL, LRP2, LRP8, LRR1, LRRK2, LUM, LY96, LYN, M6PR, MADCAM1, MAFB, MAP1B, MAP1LC3A, MAP2, MAP2K2, MAP2K4, MAP3K1, MAP3K5, MAP3K7, MAP4, MAPK1, MAPK10, MAPK14, MAPK3, MAPK8, MAPRE3, MAPT, MARCKS, MARK2, MCF2, MDK, MDM2, ME1, MECP2, MELTF, MEN1, MET, MFGE8, MGLL, MIA3, MIF, MME, MMP1, MMP13, MMP14, MMP2, MMP3, MMP9, MOV10, MPO, MRAS, MRPL13, MRPL2, MRPL37, MSN, MSTN, MT-CO2, MT-CO3, MT-ND1, MTAP, MTDH, MTHFR, MUC1, MX1, MX2, MYBPC1, MYBPH, MYC, MYCN, MYD88, MYH10, MYH11, MYH2, MYH7B, MYH9, MYL1, MYL10, MYL11, MYL2, MYL3, MYL4, MYL6, MYL9, MYLIP, MYLK, MYO1C, MYO1F, MYO6, MYOC, MYOCD, MYOD1, MYOF, MYOG, MYOM2, NAALADL1, NADSYN1, NAGLU, NAMPT, NANOG, NCAM1, NCBP1, NCBP2, NCF1, NCKAP1L, NCSTN, NEDD4, NEDD8, NEFL, NEFM, NES, NF1, NFATC1, NFKB1, NGF, NGFR, NHERF1, NID1, NIT2, NKX2-1, NKX2-5, NKX3-1, NLK, NME1, NME1-NME2, NME2, NME4, NME7, NODAL, NOS1, NOS2, NOS3, NOSIP, NOSTRIN, NOTCH1, NOTCH4, NOX1, NOX4, NPC2, NPSR1, NPY, NQO1, NR0B2, NR4A1, NRAS, NRN1, NT5C3A, NT5E, NT5M, NTN1, NTRK1, NTRK2, NUCLEOLIN, NUMB, NUP133, OAS1, OASL, OAT, OCRL, ODC1, OLA1, OLIG2, OLR1, ORM1, ORM2, OS9, OSM, P4HB, PA2G4, PAFAH1B1, PAICS, PAK1, PAK2, PARD3, PARD6A, PARK7, PARP14, PARP9, PCSK9, PDE3B, PDE4A, PDE6B, PDE6D, PDE8B, PDGFB, PDGFRA, PDGFRB, PDK4, PEBP1, PECAM1, PEX5, PFN1, PFN2, PGK1, PGLYRP1, PGM1, PGM3, PGM5, PGR, PHGDH, PHYH, PIK3C2A, PIK3CA, PIK3R1, PIK3R2, PIK3R3, PIN1, PIP4K2A, PIP4K2C, PKM, PLA2G12B, PLAUR, PLCB3, PLCG1, PLCH1, PLEC, PLG, PLIN1, PLIN2, PLK1, PLOD3, PLS1, PLS3, PNLIP, PNPLA2, PNPLA3, POLE, POLE4, POLR2E, POLR2I, POSTN, PPARA, PPARG, PPARGC1A, PPBP, PPIL3, PPP1CA, PPP1CB, PPP1CC, PPP1R12A, PPP2R1A, PPP2R5D, PPP3CA, PPP3R1, PPT1, PPT2, PPWD1, PRCP, PRDX6, PRKACA, PRKACB, PRKAR1A, PRKAR2A, PRKCZ, PRKN, PRL, PRMT5, PRNP, PROC, PRPF3, PRPF40A, PSAT1, PSEN1, PSMA7, PSMB2, PSMB8, PSMB9, PSMC2, PSMD1, PSMD14, PSMD7, PTEN, PTGES3, PTGS1, PTGS2, PTK2, PTK2B, PTPN11, PTPN2, PTPN6, PTPRC, PTPRZ1, PUF60, PXN, PYCR1, PYGB, PYGM, PYY, QPRT, QSOX1, RAB11A, RAB27A, RAB3B, RAB3IP, RAB44, RAB5A, RAB5C, RAB7A, RAB8B, RABGEF1, RAC1, RAC2, RACGAP1, RACK1, RALA, RANGAP1, RAP1A, RAP1B, RASSF5, RB1, RBBP6, RBM8A, RBMS1, RBX1, RCN1, RELA, RELN, REM1, REN, RETN, REXO4, RHOA, RHOB, RHOC, RHOF, RHOJ, RHOU, RIGI, RIN1, RNASEL, RND1, RND3, RNF115, RNF126, RNF213, RNF41, ROCK1, ROCK2, RPA2, RPL15, RPL24, RPL37A, RPN1, RPN2, RPS18, RPS27A, RPS6KA1, RRM1, RRM2, RSAD2, RSPRY1, RUNX1, RUNX2, RUNX3, S100A4, S100B, SAMHD1, SAMSN1, SAP18, SAP30BP, SCCPDH, SCD, SCFD1, SCG2, SCGN, SCP2, SDC1, SDC2, SDC3, SDC4, SEC61G, SEMA4D, SERPINA1, SERPINA10, SERPINB2, SERPINB6, SERPINC1, SERPINE1, SERPINE2, SERPINF1, SF1, SF3B3, SGCE, SGO1, SH3GL2, SHB, SHC1, SHH, SHMT2, SIRT1, SIRT2, SIRT3, SIRT4, SIRT6, SKP1, SKP2, SLBP, SLC11A2, SLC27A1, SLC27A2, SLC2A3, SLC2A8, SLC5A1, SLC6A3, SLC7A11, SLC9A3, SMAD2, SMAD3, SMAD4, SMAD9, SMARCA4, SMARCB1, SMARCC2, SMC2, SMC4, SMN2, SMTN, SMU1, SMURF1, SNAI1, SNAI2, SNAP25, SNAP91, SNCA, SNRPE, SNX1, SNX2, SNX3, SNX4, SNX5, SNX6, SNX9, SOCS1, SOCS3, SOD1, SOD2, SORCS2, SORL1, SOST, SOX2, SP1, SP100, SPARC, SPG7, SPHK1, SPN, SPP1, SPTAN1, SPTB, SQLE, SRC, SREBF1, SRGN, SRSF11, SRSF2, SRSF9, STAT1, STAT2, STAT3, STAT4, STAT6, STIP1, STK11, STRAP, STUB1, SUCNR1, SUFU, SUMO1, SUN2, SYK, SYMPK, SYNM, SYP, SYT1, TAB2, TAC1, TACR1, TAGLN, TALDO1, TAPBPL, TAS2R60, TBX1, TBX21, TCAP, TCP1, TEK, TET1, TF, TFPI2, TFRC, TGFB1, TGFB2, TGFB3, TGFBR2, TGFBRAP1, TGM2, TGOLN2, THBD, THBS1, THBS2, THY1, TIAM1, TIMP1, TIMP2, TIMP3, TJP1, TKFC, TKTL1, TLE3, TLL2, TLN1, TLN2, TLR2, TLR3, TLR4, TMOD1, TMOD3, TNF, TNFAIP6, TNFRSF1B, TNFRSF8, TNFSF11, TNFSF13, TNNI3, TNNT2, TNXB, TOLLIP, TP53, TP53BP1, TPI1, TPM1, TPM4, TRAF3, TRAF3IP3, TRAIP, TRAPPC6B, TRIM2, TRIM21, TRIM24, TRIM25, TRIM33, TRIM37, TRIM63, TRIO, TRPV1, TSC1, TSN, TTL, TUBA1A, TUBB3, TUBB4A, TUBB6, TWIST1, TWIST2, TXNRD1, TYK2, TYMS, TYRP1, TYSND1, UBA1, UBA52, UBA6, UBA7, UBAC1, UBB, UBC, UBE2D1, UBE2D2, UBE2D3, UBE2I, UBE2K, UBE2L6, UBE3A, UBE3C, UBE4A, UBQLN2, UBR4, UCHL1, UNC45A, UPRT, USP10, USP14, USP18, USP21, USP25, USP5, USP9X, UTRN, VAMP2, VAMP8, VASP, VCAM1, VCAN, VCL, VCP, VEGFA, VEGFC, VEGFD, VHL, VIM, VLDLR, VNN1, VPS29, VPS35, VTN, VWF, WAS, WASF3, WASL, WDR3, WDTC1, WNT5A, WT1, WWP1, XCR1, XPC, XPNPEP2, XYLT1, YBX1, YES1, YME1L1, YWHAE, YWHAH, YWHAQ, ZAP70, ZEB1, ZP2, ZWINT, ZYX
